Paper: PMC10613680
Source: Rummagene, which extracts columns of genes from supplementary tables. Genes are given as human symbols even where the study used another organism, and not in the table's order.

Column: Table_4.xlsx-CellphoneDB-gene_a
Caption: Its proportions in tumor and normal tissue groups were 5.1% and 2.1%, respectively ( **Supplementary Table 4**)  Click here for additional data file
Genes (30): CD52, CXCL14, KLRB1, MIF, PTPRC, TYROBP, CD74, CD40, CXADR, LTBR, HLA-C, IGFBP3, FAM3C, TNFRSF13B, SPP1, SELL, PODXL, C5AR1, HLA-F, EGFR, LAMP1, CD27, CD44, BSG, TGFB1, PTGER3, CLEC2B, LGALS9, HLA-E, HLA-DPB1

Column: Table_4.xlsx-CellphoneDB-gene_b
Caption: Its proportions in tumor and normal tissue groups were 5.1% and 2.1%, respectively ( **Supplementary Table 4**)  Click here for additional data file
Genes (32): LTB, COPA, TMEM219, SELPLG, CD44, CD40LG, SELE, TNFRSF14, LILRB2, HBEGF, APP, CD22, RPS19, TNFSF13B, CD47, SIGLEC10, PPIA, FAM3C, KLRC1, TGFBR3, TNFRSF10D, P4HB, TGFB1, SELL, CXCR4, CYSLTR1, CD34, KLRF1, MIF, HLA-E, CLEC2D, CD70

Column: Table_4.xlsx-Deg_Bcell_tumorVSnormal-gene
Caption: Its proportions in tumor and normal tissue groups were 5.1% and 2.1%, respectively ( **Supplementary Table 4**)  Click here for additional data file
Genes (209): RPS10, TRA2B, S100A6, SRSF7, SMDT1, CD27, EIF5A, CYSLTR1, SERF2, RPL12, RALGPS2, MYL12B, JCHAIN, HSP90B1, TRABD, PTPN7, TP53INP1, THEMIS2, RPS29, FOS, MORF4L2, GAPDH, ATP5MC3, SWAP70, P2RX5, H3-3B, NBEAL1, ALDOA, ARID5B, RPSA, CCL4, PPP1R15A, MT-ATP6, MT-ND5, SSR4, ITGB1, REL, DEDD2, HLA-A, RBX1, DRAP1, HMGN2, ERH, TSPYL2, PDIA6, COX7B, LY96, MS4A1, FKBP2, RAB11FIP1, YWHAZ, DDIT3, RPL10A, TMEM59, SRSF5, CD22, HLA-DQB1, HLA-C, MT-ND2, ARF6, NFKBIA, CD79B, TMSB4X, RPL36A, JUND, TMEM154, DUSP1, MT2A, FOXP1, RIPOR2, IFI6, IRF8, ARID5A, ISG20, HSPA1A, ATP5MK, DYNLL1, KLF6, NR4A1, RPL39, ZFAND2A, LDHA, HSP90AB1, CLIC1, YPEL5, DDX5, ARRDC3, RGS5, HLA-DRB1, MYL6, SRSF6, LPIN1, LY6E, S100A4, TOB2, S100A10, MEF2C, HSPH1, SARAF, ZFP36L2, CD63, SRSF1, RGS1, HCST, CCND3, CAPZB, SLC38A1, SRGN, AP3S1, IFITM2, CYBA, P4HB, HLA-DRB5, SEC61G, CHORDC1, CD55, CHD2, CCL5, PMAIP1, SERTAD1, CCNH, CD69, SLC2A3, EIF4A3, SAMSN1, KLRB1, SHFL, RABAC1, GLIPR1, CYTIP, CD44, CHMP1B, IFI44L, ZNF90, COX5A, PSME1, LTB, TMEM123, DERL3, TUBB, IDS, CELF2, RPS2, ACADVL, NKG7, VOPP1, GMFG, ITM2B, IER2, PRMT9, GYPC, CYCS, ZNF331, NFKBID, IL32, PLAC8, COX14, RILPL2, RPSA2, NABP1, PHACTR1, CD72, TMED9, RPL22L1, CCT3, VIM, HSPD1, RPS26, HNRNPU, ALOX5AP, MZT2B, CD99, XBP1, HSPB1, GPR183, LY9, MZB1, HLA-DPB1, LEPROTL1, S100A11, RNF7, WSB1, CKS2, DNAJB1, CACYBP, RPL17, RAP1A, ARL6IP1, TAF7, DNAJA1, MT-ND4L, COBLL1, HSPE1, RASGEF1B, HSP90AA1, HSPA8, TXN, MYL12A, MRPL18, ARL4A, FOSB, TGIF1, CD83, DPP7, SSR3, PRDM1, SH3BGRL3, MT-CYB, HLA-B

Column: Table_4.xlsx-Deg_C3VSother-gene
Caption: Its proportions in tumor and normal tissue groups were 5.1% and 2.1%, respectively ( **Supplementary Table 4**)  Click here for additional data file
Genes (1168): ZFAND6, IDH2, HMCES, TRA2A, ORAI2, CD72, LY9, HSPE1, PSMB9, BCLAF1, TMEM243, CMTM6, SH3BGRL3, MRPL57, NDUFB11, KIF22, RPL36, BIRC3, KLF13, TBC1D10C, RASGEF1B, DDX21, FTL, RAD9A, PFDN5, UQCRB, ACTG1, PPP1R15B, SSR2, NAA50, BAD, GLA, THAP2, MANEA, SELENOK, ATP5PO, MTPN, RNASET2, HMGN1, ELF1, NARF, RPL35A, C9orf72, OAZ1, RPL27A, HLA-DMA, TSC22D3, COX7A2, SRSF5, ADI1, SNRPG, HIGD2A, HLA-E, C12orf75, RPL29, AHNAK, GNAS, RPS12, CHMP1B, TOR3A, HAX1, LSM7, NXT1, PRDX2, CSRNP1, TUBA1B, REL, MEI1, RPL6, HNRNPF, TECR, CD27, MYDGF, HSPA6, ABHD14A, CLIC1, GDI2, LY86, LMAN2, PARP14, SAMSN1, RPLP2, GOLT1B, ARF1, ERN1, TXN, DNAJB9, REX1BD, GYPC, HLA-DPA1, CTSZ, MRPL20, NDUFA3, HMGN2, MYL12B, CCR7, SMIM14, YWHAB, BCL11A, RPL30, RPS9, TXNDC12, ID2, ANP32E, SET, CD69, SNX3, VIM, IRF1, DDX46, KRTCAP2, ACTR2, ANKRD28, COA3, NDUFS8, HNRNPA1, FOSL2, TRAF3IP3, UBA52, MPC1, MRPS33, DNPH1, RASSF6, IFI27L2, ZFP36, SH3BGRL, CHID1, DEK, COPE, PIM2, RPL36AL, IFI16, HERPUD1, JPT1, SNRPD2, LSM2, CFL1, PELI1, PLPP5, CARMIL1, PAFAH1B1, CALU, RPL21, LAMTOR2, ATP1A1, SOCS3, RCSD1, OST4, LGALS3, GRN, UQCRC2, EIF2AK3, NR4A2, POLR1H, RPL39, SYF2, ALOX5AP, C1orf122, EEF1A1, EDF1, PFN1, RPS20, MAT2A, ALG5, PPP1R10, CREB3L2, KDELR2, NDUFAB1, SDF2L1, UBE2J1, ACTB, EIF1B, DNAJC1, STX11, SF1, CHORDC1, NEU1, USO1, RPL27, HLA-DQB1, DDOST, RPL22L1, SELL, PRKCB, TRADD, ITM2C, TMEM14C, CFAP410, VAMP5, MYL6B, SLAMF7, ACAP1, RPS5, DCK, IER5, NR1H2, NMRK1, ELOVL5, TMEM230, DUT, SCYL1, SPCS3, SLTM, TMSB4X, CNPY2, PTPRC, CD52, DDX39A, TXNIP, SERF2, MTRFR, IRF8, DUSP1, S100A6, RALGPS2, TUBB, TTC3, VOPP1, ARF4, MT-ATP6, IDS, RGS1, RASD1, RPL17, BAG3, POMC, COX6A1, RNMT, CDC42SE1, THRAP3, RPS16, SOD2, NFE2L2, SEC13, RPL5, DNAAF1, MIDEAS, PRDX4, HADHA, ZBTB38, RNPS1, MRPL55, TMED9, NUDT22, STX5, CD55, IGLL1, SNRPB, CCPG1, MAN1A1, ARHGDIB, STAG3, DDX18, DDIT4, SLIRP, RPL32, BBX, LAMTOR4, IRF4, PSAP, NUCLEOLIN, MZB1, ATP5MC1, OFD1, ATRAID, DDX5, TAGLN2, IGF1, EHMT1, CCDC50, CHPF, ANKRD12, ABCB9, GPSM3, CELF2, TYMP, ATP5ME, COBLL1, GALNT2, STMN1, JTB, CHMP4B, HSPH1, PGK1, ZCCHC10, IDI1, YBX1, UBC, ATF3, FBXW7, RPL22, PSMB5, ITM2B, ARID5B, RPL10, SAT1, HNRNPH3, CERCAM, FOXP1, RPS13, SMCHD1, EIF4A1, HNRNPK, PRRC2C, MRPL54, SF3B5, HYOU1, PNOC, CD47, HSD17B11, KRT10, SIT1, CCNH, POLR2L, USP48, PCNP, RPL41, EIF3F, HSH2D, DNASE2, RPS2, LITAF, BRSK1, PPCDC, ROMO1, RASGRP2, PSENEN, IFI44L, GFER, NAP1L1, CHMP2A, LGALS1, RPS15, CDC42, PDLIM1, NME1, KLF2, HINT1, CD79A, ST6GAL1, NRDC, RAB5C, GUK1, MRPS34, MANF, RPL37, ACADVL, RPS19, PYCR1, PCSK7, RPS7, RPL18A, NDFIP1, UFM1, RPS11, ANKRD37, POU2AF1, PDCD4, MTSS1, AMD1, IFT57, SINHCAF, USP15, RPL23A, ATP2B1, FASTK, MXD1, ATOX1, EIF4G2, GNG5, EIF4A3, FCGRT, PAIP2B, ZNF706, GUSB, GPR65, CCND3, TIFA, HNRNPDL, LRRFIP1, SEC62, RPS29, LSM3, RHOH, IER2, GADD45B, APEX1, MGAT1, PRMT1, HSPA13, LIMD2, UAP1, NOP53, FOSB, XBP1, ATP5MK, TSLIG1, HLA-B, DHX36, IFNGR1, RPS21, ARPC4, ARSA, PTMA, SP140, CLEC2B, SELENOS, DUSP5, FBL, CANX, RPS3, TMED10, EEF2, JCHAIN, HLA-A, TMEM107, CIRBP, TBCB, PRDM1, GPR160, MSI2, NBN, PPIB, NFKBID, ANKRD36, SLC38A10, VPS37B, QTRT1, CHCHD7, CD37, RAPGEF1, EIF2AK4, ANAPC11, NACA, MTIF3, RPS28, HNRNPR, IFI6, SUB1, LAPTM5, LAX1, MAX, BLOC1S2, RILPL2, DAD1, ADAM28, LTB, CLINT1, TMBIM6, RPL4, HSPA4, TENT5C, DPP7, ARF6, NDUFS6, RBM33, SPATS2, JAK1, CRIP1, EIF3H, ST6GALNAC4, RPS19BP1, CNPY3, B4GALT7, OSTF1, RPS6, AURKAIP1, PRNP, SCAF11, CCDC12, HSPA5, ZNF90, PSMB1, JSRP1, HSD17B8, HNRNPA0, CAPG, TCEA1, HMGB1, ARID4B, PDCD6, GORASP2, PPM1K, ZFAND2A, ISCA1, PPP1R15A, SGK1, SLC38A1, TP53INP1, BCKDK, ODC1, NAA38, DSTN, WIPF1, TERF2IP, MED30, GLIPR1, NDUFB7, POLR1D, ARFGAP3, SLC25A3, PAN3, SELENOM, IRF7, KTN1, MGAT2, H2BC21, AKIRIN2, AQP3, FKBP11, CCL3, UBE2D3, CALM2, RHEB, PARP1, MIF, PABPC1, DNAJC8, EEF1B2, RPLP0, HLA-DRA, TRIB1, IGLL5, SSR1, DERL2, RPS15A, NR4A1, SYPL1, SYAP1, NDUFC2, SEC24A, IFRD1, UBE2I, RSL24D1, CCNI, FUS, MRPS2, TMED2, CCDC57, SERP1, SKIL, BAX, POU2F2, GPBP1, CREBRF, PRDX1, BANK1, HEXB, BTG2, ANXA1, CISD2, QPRT, CEMIP2, ZNF331, ARL4A, SWAP70, CAPZB, TTC14, CAP1, TIMM8B, RUBCN, CXCL2, COMMD3, WIPI1, WTAP, TMEM140, EIF3E, ELL2, HLA-DPB1, SS18L2, SPAG4, PHF1, TMEM256, RPN1, SHOC2, RPL3, RAB1A, EZR, SEC11C, ST8SIA4, SELENOT, BIN1, RRBP1, TNFAIP2, NME3, PABPC4, CHD2, SLC3A2, CAPZA2, GLRX, NDUFV3, RPS27L, P4HB, NCOR1, RPS18, STK17B, SRPRB, MEAF6, SRSF1, TRIM38, SYNGR2, EIF2S3, TNFAIP8, MESD, SQSTM1, TNFRSF18, BLK, MT-CO3, CFLAR, WDR83OS, BCL2A1, ARPC1B, EAF2, RPL34, CD44, CCDC167, HSPB1, COMMD6, RPSA, UBXN1, PIM3, MT2A, ARID5A, RPL36A, TMEM59, COX5A, AKR1A1, PIGP, RTN3, REEP5, SFT2D1, TMEM160, HLA-DMB, TPST2, PDIA4, NAXE, PRKD3, MIDN, LAMTOR5, CLIC4, SP100, CTNNB1, ERGIC3, MT-ND2, ERLEC1, RPL26, TPM3, LY6E, NR4A3, H2AC6, STK4, SRSF11, YIF1A, HLA-DRB1, ATP5MC3, ISOC2, H2AZ1, TIMP1, CASP10, NDUFAF3, SMIM7, UQCC2, ALKBH7, ACTR3, ATG5, PTPRCAP, RPL13A, CD70, HNRNPA2B1, PLEKHJ1, PIK3IP1, EGR1, TXNDC11, CREM, COX4I1, REXO2, SEC14L1, MYCBP2, CSNK1D, SURF4, TOMM7, ANAPC16, SPCS2, GZMB, DNAJB11, EIF5B, TPR, RGS2, IFNAR2, CDK5RAP3, ARL5B, FNDC3A, MS4A1, ILF3, RPS14, ATP5MF, RPLP1, ATF5, MT-ND5, EIF1AY, SAT2, OTUD5, PMVK, IER3, RPL10A, STX7, SUMO2, CNN2, DYNLRB1, DDAH2, FCRL5, LY96, RSRC2, CASP3, TMEM147, H1-10, CYCS, KRAS, TRIM22, SMARCB1, PCMTD1, LMO4, CRELD2, SARAF, IFT20, TAOK3, GPR183, SLC1A5, MT1X, CSTB, MT-CO1, MYL12A, NINJ1, COPZ1, CDC42SE2, ISG15, HSPA1B, NSA2, RHOB, CD82, TNFRSF17, RBM3, MKNK2, CYRIB, PSMB6, OGFOD3, FTH1, EIF3D, YIPF2, RPL7, FNBP1, RPL37A, VPREB3, STK17A, MARCKSL1, PDK1, STARD7, TNRC6B, SLC50A1, HINT2, PPIG, SEL1L, NFKBIZ, SRGN, SLC38A2, STRAP, PNISR, PRCP, ZFTRAF1, GLCCI1, RGS19, NPC2, ICAM2, COXFA4, TCL1A, QPCT, RESF1, TRIR, HSPD1, SLC39A7, KLHDC2, OSTC, TMED5, LMNA, PFDN2, TMEM208, CD40, IFITM2, RACK1, FAM107B, TBCEL, CD63, VKORC1, RPS27, CD59, ADA, IL6ST, SNRPF, SAFB2, PPDPF, ATF4, VAMP2, TPM4, LUC7L3, MORF4L1, CCDC107, RPN2, RPS26, ARPC3, EMC4, ATM, TSC22D1, IFNAR1, NT5C, RPL12, DNAJB4, MAGEH1, MAP3K8, BMI1, NUCB2, RPS10, RPL11, INSR, ARL6IP1, MCL1, CAMTA1, RPS4X, PCBP2, RAN, ALG13, CST3, HLA-DRB5, TRAPPC3, KMT2E, THEMIS2, SPIB, GSTP1, MRPS31, UBE2D2, RAB30, HSP90B1, TAF1D, TOB2, DESI1, EML4, NDUFA1, FCMR, RPS25, DUSP2, FIS1, PREB, ADA2, UQCRQ, CCDC144A, BTG1, VMP1, PCM1, H3-3A, TMEM258, SPON2, RPL39L, KDELR1, RPL8, CDKN1A, UCP2, SLC66A3, ERICH1, ATP5PF, VSIR, PNN, RBM8A, ERGIC2, SAR1B, ITFG1, SIK1, PPP3CA, PDE7A, RAB11FIP1, SIL1, RPL19, FUT8, RPL24, IFI27L1, HM13, GGNBP2, CD38, JUND, RSRP1, CHD1, LRRC59, ISCU, SC5D, NFKBIA, CDK2AP2, PPIA, CD83, TMEM123, RPS4Y1, CHMP4A, ATP5MJ, PRDM2, SDCBP, EVL, TXNDC15, EIF3K, CXCR4, UPF2, ANP32B, PAK2, OSER1, BSG, EIF4H, TYROBP, SLC17A9, MOB1A, SP110, ARHGAP15, HDLBP, HIF1A, RSBN1L, RPS24, MDM2, CPEB4, MRPL40, KDM6B, ZNRF3, GADD45A, PRELID1, GPX1, BST2, CD53, PTGES3, HSPA1A, MDK, PLAAT3, TAPBPL, B4GALT3, TGIF1, CLPTM1L, RER1, DRAM2, PAPOLA, ADD3, SKP1, SRRM1, ITGA6, SSR3, AZIN1, ARPC5, PKM, NDUFA11, TMT1A, SEC61G, BCL2L11, N4BP2L2, MRPL36, UXT, ARPC2, EIF3L, RPL13, MBNL2, PET100, NPM1, RUBCNL, RPS27A, UBE2N, RNF149, RPL18, RPSA2, CITED2, A1BG, SERBP1, TMEM205, FAM174A, SNX2, LSM14A, MTHFD2, CIB1, ST13, C6orf62, PLD3, HMGB2, NT5C3A, ATP5IF1, SLC35B1, AUP1, RPL38, TMEM167A, PRP4K, ICAM1, LMAN1, SDC1, RNF181, FOS, BEX5, RPS23, WASF2, CCL4, MRPL23, CD48, HSPA8, MKRN1, PKIG, FXYD5, RPL15, CCNC, DERL1, BCAS2, FAM133B, FDX1, COMTD1, STOML2, GABARAPL2, C9orf78, EEF1D, IFI35, NASP, SEC61B, RPS8, CLDND1, DAZAP2, HLA-DQA1, CD74, CTSW, PLIN2, ATP1B3, RALY, RPL14, RABAC1, ELOB, JUN, CAV1, RGS5, LRPAP1, RPL35, RPL9, DERL3, NUCKS1, UBXN4, RPS3A, SPCS1, COX7C, RBMX, FNBP4, USP8, LBH, GLUL, CYSTM1, SLC7A5, DNAJC3, LSP1, BTF3, KIF5B, TDG, PDIA3, DDX6, LAMP2, SCARB2, PSMB8, SURF1, JMJD1C, YIPF3, NUCB1, TOMM20, NSMCE2, DNAJB1, ZBP1, CAPZA1, RHOA, NDUFC1, H2BC12, CTSB, ITSN2, NBEAL1, TMEM154, SFPQ, CALR, HLA-F, DPM3, ANKRD44, NDUFB4, TUBA1A, BZW1, ARHGAP24, RAP1A, FNDC3B, CHCHD2, SON, IL16, H1-2, ARGLU1, OPTN, RBM39, C11orf24, BAZ1A, TNFAIP3, SSR4, TPD52, RIPOR2, ROCK1, RAB2A, POLR3GL, CIMAP1B, SEC61A1, HNRNPC, PRMT9, FKBP2, RHOG, VASP, EDEM2, OGT, MTDH, RPL7A, SH3GLB1, CTSD, HMGN3, CORO1A, CYBA, RPL23, DDX17, RORA, KLF6, CALM1, PHPT1, TRAM1, IFT27, ZC3H12A, SMAP2, SYNE2, B4GALT1, S100A11, SEC63, ZNHIT1, PRADC1, FAU, CFL2, G3BP2, PDIA6, EIF4B, OS9, PPP1CB, WDR45, TMSB10, AP3S1, CAST, BET1, HSP90AA1, TAF7, SLC2A3, MBNL1, ETS1, C1orf56, SNU13, RPL31, ARL1, PIM1, CUTA, PRDX5, RSL1D1, TMED4, NOPCHAP1, YWHAZ, PNPLA8, RPL28, CD79B, MEF2C, NUFIP2, WDR74

Column: Table_6.xlsx-GSCA-symbol; Table_6.xlsx-validation-gene
Caption: dataset into train set and test set in 7:3 ratio ( Table 1 ; **Supplementary Table 5**)  Click here for additional data file
Genes (10): MICB, STAC3, TBC1D10C, SMIM29, LAG3, B3GAT3, CTLA4, TNFSF13B, SHARPIN, IL2RG
